Gene lists read by software from the paper's tables and supplementary files (Rummagene). Names were converted to human gene symbols, whatever the organism studied; row order is not kept.

Genes (10): SLCO1B1 SLC10A1 SLC47A1 SLC47A2 ABCG2 SLC22A8 ABCC3 SLCO2B1 ABCB11 SLCO1B3
Column: v1.xml-Table_1-Transporter

Paper: PMC8058163
